Paper: PMC5570667
Source: Rummagene, which extracts columns of genes from supplementary tables. Genes are given as human symbols even where the study used another organism, and not in the table's order.

Column: NIHMS890365-supplement-supp_table1.xlsx-SASP_genes_-_MDA-MB-453-SASP_genes_full; NIHMS890365-supplement-supp_table1.xlsx-SASP_genes_-_MDA-MB-361-SASP_genes_full
Caption: expression of key SASP factors was not increased (Extended Data Fig. 8b, c and **Supplementary Table 1**)
Genes (93): ANG, AREG, CCL1, CCL11, CCL13, CCL16, CCL2, CCL20, CCL25, CCL26, CCL3, CCL8, COL10A1, COL11A1, COL18A1, COL1A1, COL1A2, COL2A1, COL3A1, COL4A1, COL4A2, COL4A3, COL5A1, COL5A2, COL6A1, COL8A2, COL9A1, CSF2, CSF3, CTSB, CXCL1, CXCL11, CXCL12, CXCL13, CXCL2, CXCL3, CXCL5, CXCL8, EGF, EGFR, EREG, FAS, FGF2, FGF7, FN1, HGF, ICAM1, ICAM3, IFNG, IGF2BP2, IGFBP3, IGFBP4, IGFBP5, IGFBP6, IGFBP7, IL13, IL15, IL1A, IL1B, IL6, IL6ST, IL7, KITLG, LAMA1, LAMA2, LAMA3, LAMA5, LAMB1, LAMB2, LAMB3, LAMC1, MMP10, MMP12, MMP13, MMP14, MMP3, NGF, NOS2, NOS3, NRG1, PGF, PLAT, PLAU, PLAUR, SERPINB2, SERPINE1, TIMP1, TIMP2, TNFRSF10C, TNFRSF11B, TNFRSF1A, TNFRSF1B, VEGFA

Column: NIHMS890365-supplement-supp_table1.xlsx-SASP_genes_-_MDA-MB-453-SASP_gene_20_reads_in_any_sample
Caption: expression of key SASP factors was not increased (Extended Data Fig. 8b, c and **Supplementary Table 1**)
Genes (19): COL18A1, COL1A1, CTSB, EGF, EGFR, ICAM1, IGFBP3, IGFBP4, IGFBP5, KITLG, LAMA5, LAMB1, LAMB2, LAMB3, LAMC1, MMP13, TIMP1, TNFRSF1A, VEGFA

Column: NIHMS890365-supplement-supp_table1.xlsx-SASP_genes_-_MDA-MB-361-SASP_gene_20_reads_in_any_sample
Caption: expression of key SASP factors was not increased (Extended Data Fig. 8b, c and **Supplementary Table 1**)
Genes (27): AREG, COL18A1, COL1A1, COL5A1, COL6A1, COL9A1, CTSB, CXCL12, CXCL8, EGF, EGFR, FN1, IGFBP3, IGFBP4, IGFBP5, IL6ST, KITLG, LAMA3, LAMA5, LAMB1, LAMB2, LAMB3, LAMC1, TIMP1, TIMP2, TNFRSF1A, VEGFA

Column: NIHMS890365-supplement-supp_table1.xlsx-SASP_genes_-_MMTV-HER2_tumors-SASP_genes_full
Caption: expression of key SASP factors was not increased (Extended Data Fig. 8b, c and **Supplementary Table 1**)
Genes (86): ANG, CCL1, CCL11, CCL2, CCL20, CCL25, CCL26, CCL3, CCL8, COL10A1, COL11A1, COL18A1, COL1A1, COL1A2, COL2A1, COL3A1, COL4A1, COL4A2, COL4A3, COL5A1, COL5A2, COL6A1, COL8A2, COL9A1, CSF2, CSF3, CTSB, CXCL1, CXCL11, CXCL12, CXCL13, CXCL2, CXCL3, CXCL5, EGF, EGFR, FAS, FGF2, FGF7, FN1, HGF, ICAM1, IFNG, IGF2BP2, IGFBP3, IGFBP4, IGFBP5, IGFBP6, IGFBP7, IL13, IL15, IL1A, IL1B, IL6, IL6ST, IL7, LAMA1, LAMA2, LAMA3, LAMA5, LAMB1, LAMB2, LAMB3, LAMC1, MIF, MMP10, MMP12, MMP13, MMP14, MMP3, NGF, NOS2, NOS3, NRG1, PGF, PLAT, PLAU, PLAUR, SERPINB2, SERPINE1, TIMP1, TIMP2, TNFRSF11B, TNFRSF1A, TNFRSF1B, VEGFA

Column: NIHMS890365-supplement-supp_table1.xlsx-SASP_genes_-_MMTV-HER2_tumors-SASP_gene_20_reads_in_any_sample
Caption: expression of key SASP factors was not increased (Extended Data Fig. 8b, c and **Supplementary Table 1**)
Genes (74): ANG, CCL11, CCL2, CCL20, CCL25, CCL3, CCL8, COL10A1, COL11A1, COL18A1, COL1A1, COL1A2, COL2A1, COL3A1, COL4A1, COL4A2, COL5A1, COL5A2, COL6A1, CSF3, CTSB, CXCL1, CXCL11, CXCL12, CXCL2, CXCL3, CXCL5, EGFR, FGF2, FGF7, FN1, HGF, ICAM1, IGF2BP2, IGFBP3, IGFBP4, IGFBP5, IGFBP6, IGFBP7, IL15, IL1A, IL1B, IL6ST, IL7, LAMA1, LAMA2, LAMA3, LAMA5, LAMB1, LAMB2, LAMB3, LAMC1, MIF, MMP10, MMP12, MMP13, MMP14, MMP3, NGF, NOS2, NOS3, NRG1, PGF, PLAT, PLAU, PLAUR, SERPINB2, SERPINE1, TIMP1, TIMP2, TNFRSF11B, TNFRSF1A, TNFRSF1B, VEGFA
